Paper: PMC3365365
Source: Rummagene, which extracts columns of genes from supplementary tables. Genes are given as human symbols even where the study used another organism, and not in the table's order.

Column: 13148_2010_Article_6.nxml--Class_HDAC
Caption: on different chemical properties: short-chain fatty acids, hydroxamic acids, cyclic peptides, and benzamides (Table **1**)  Histone deacetylasesClass IHDAC2HDAC3HDAC8Class IIHDAC5HDAC6HDAC7HDAC9HDAC10Class IIIHST1HST2HST3HST4Class IV
Genes (9): HDAC6, HDAC7, HDAC3, HDAC5, HDAC9, HDAC8, FGF6, HDAC10, HDAC2
